Paper: PMC12213376
Source: Rummagene, which extracts columns of genes from supplementary tables. Genes are given as human symbols even where the study used another organism, and not in the table's order.

Column: DataSheet1.docx-0-Gene
Genes (9): ACTB CXCL8 IL1B PTGES TLR1 TLR2 TLR4 TLR6 TNF
